Source: Rummagene, which extracts columns of genes from supplementary tables. Genes are given as human symbols even where the study used another organism, and not in the table's order.

Genes (228): GBA1, RAE1, CIRBP, DLST, PRCP, GOLPH3, LRRC59, RALA, CALM1, ATP5PD, VDAC2, STX6, RAB8A, FTH1, EHD1, TMED10, RAP2B, VAMP7, SSR1, ATP6V1A, PTPN1, COX5A, RAB1A, GOLPH3L, CHTOP, STK11IP, ATP1B3, MOGS, RAB7A, FAR1, ATP1A1, LBR, TIMM44, RAVER1, RAB10, A2M, TXNDC5, GNS, MCOLN1, NAPA, GLA, SPNS1, TMEM106B, AP2A2, AP1M1, RCC2, LNPEP, VPS29, SPRYD7, CYP51A1, DLAT, SLC6A15, SEC22B, CNPY2, SLC12A2, RAB5C, SAFB2, SLC38A2, SNX12, PRDX4, GOLIM4, CLTC, GAA, AP1G1, AHSG, SRPRA, NRAS, LAMP1, SLC12A9, CPLX3, ACSL3, ATP1A3, UQCRC1, SDF2L1, DEK, SCP2, CPD, ZNF326, AK2, ATP6V0A2, DDOST, PKM, ATG9A, EPB41L2, RAB1B, EHD4, ATP5F1B, CTSH, TMEM165, ILF2, SLC25A6, RAB2A, WDR5, AP2B1, TCP1, HMOX2, GNAI3, LAMTOR5, SORT1, SDF4, CTSL, MRPS22, AP1S1, IMMT, CD63, RAB11B, VPS35, GANAB, SLC16A1, SFXN1, STX7, CDC50A, SCYL1, CLN5, RAB2B, SLC38A9, SRP54, ATP6V0D1, CPVL, STOM, SPTLC1, AP2A1, ENPP4, PRKCSH, PDHB, COX4I1, KCTD5, RAB14, STX12, SLC3A2, RAP1A, VTI1B, RAB6A, ATP6V0A1, MRFAP1, GNAS, PRPH, MIA3, APMAP, CLCN7, RTN3, VAMP4, VAPB, LRPPRC, C1QBP, FLOT2, CTSC, ESYT1, ESYT2, PPT1, TMED9, IGF2R, ZNF24, TM9SF2, IK, ERLIN2, FUCA2, ATP6V1H, LGMN, POR, LRPAP1, BLOC1S2, NCSTN, FKBP10, FUBP3, TMEM192, ACP2, ATP5F1A, SCARB2, SCPEP1, LIPA, CDC27, VAPA, GOLGB1, COX5B, AGTRAP, PDHA1, GNAI2, CLINT1, SGSH, CTSB, ALDH18A1, HOXB9, ATP6V1B1, ATP6V1E1, PI4K2A, TUFM, CLCC1, SRP72, ARF3, SCAMP3, AHNAK, ATP6V1B2, AUP1, AP2M1, NPC1, LAMP2, UGGT1, LAMTOR1, RAB23, GLB1, TPR, RALB, LETM1, BSG, MAN2B1, STX8, ALDOA, CLPTM1, SLC1A5, CACYBP, ASAH1, RAB21, MLEC, ARL8B, P4HA1, SCAMP1, VDAC3, RDX, ATP2A2, OAT, LAMTOR2, PGAM5, IGF2BP1, CKAP4, FUCA1, ATP11C, ALDH3A2
Column: 41467_2022_29461_MOESM3_ESM.xlsx-Lysosome_Proteomic-Table_S1_Identified_Lysosome_Proteins_using_IP-Lysosome-MS_Method_related_to_Figure_1
Caption: Using a recently reported strategy22, we generated HEK293T cells stably expressing LAMP**1**  Supplementary Data 1

Genes (2136): EXOC4, HCFC1, SOD1, CORO1C, LMO7, TTC31, MTHFD1, SRA1, MIS18A, PRDX1, TAF6, PPIL4, ZNF608, RPL13, RREB1, RSF1, NUP214, MASTL, GNPDA1, DHRS7, RPS4X, WDR37, PDLIM5, POLR2B, TDRD6, TRIR, KLHL9, USP32, HEATR5A, ZFP91, EHD2, ARHGEF2, EXOSC9, STRN4, ZC3H14, AUTS2, UBXN2B, TFCP2, EGLN1, ANKRD52, ORC6, EIF4H, CCP110, EPN2, RGPD2, CHD5, TNRC6A, ZMYM1, SNF8, NAB2, INTS2, PPP1R13L, ZNF644, INTS13, SON, ARF3, UVSSA, NFIA, RBM5, PPP1CA, PEA15, SF1, MCM4, BEND3, MGAT4B, BCAR1, NANP, DCTN4, HGS, WIZ, DNAJC13, TRIM33, RECQL5, ZYX, MTHFD1L, RPSA, MAP7D1, NECAP1, BICD1, UNK, MYH9, TCF20, MAP3K7, TMOD3, ZNF503, QKI, PRPH, ZC3H4, SHB, RIBC1, SEC16A, ZBTB43, API5, FAM120A, AKAP12, PLCH1, ARID3B, DNM2, PTAR1, CTPS1, NUCLEOLIN, YLPM1, PHACTR4, JUP, SDE2, FLNB, SKIC2, RNF169, HPS5, SSX2IP, NR3C1, GINS4, TET2, ARMC9, SERPINC1, NDUFAF5, SHTN1, DDX46, HNRNPF, PEX5, FLII, DRG1, SH2B2, TOR1AIP1, TRAPPC8, LEMD3, MRE11, CLEC16A, CASKIN2, WIPI2, KIF5A, ANAPC1, USP15, MARK3, NRIP1, LIMA1, HAGHL, YJU2, IARS2, CEP112, PLAA, OTUD5, ASPH, DLGAP5, LIAT1, HECA, MED15, EIF5B, HDLBP, SELPLG, SYNRG, FIP1L1, DICER1, ZFYVE1, YARS1, NEDD1, PPP1R12C, MAGED2, LATS1, SPECC1, TEX2, CPAP, STXBP4, IFIT5, TMPRSS11E, PGAM1, DDX3X, VPS37A, NACC1, SMG8, TRIM9, G3BP1, RABL6, ARHGEF16, HDX, ZFHX3, EDC3, C1orf52, TIPIN, KEL, ELANE, SUMO1, MAP7, HOXB9, RPS6KA5, VBP1, COIL, PEX1, KHSRP, EIF3B, STIP1, TXLNG, MTMR6, PDLIM7, PRKAB1, STRN, CCDC138, ZBTB34, GPKOW, TANC2, GK, HPS4, POGK, TMEM201, HDGF, RGPD5, SYNGR2, EXOC7, NCOA2, CLASP1, MAP1A, CIC, TIAL1, INPP5B, IGF2BP1, TRMT6, PIK3C2A, TLK2, CLPP, MED17, SRRT, RPS6KB1, STAT3, EIF4G2, PDLIM4, ZFC3H1, AHR, ZNF750, TTLL4, LARP4B, WIPF2, CBS, DIAPH3, CCAR1, STRAP, PTPN13, ARHGAP1, LRSAM1, NBN, EMD, PEX14, TANC1, SSH2, CDSN, UBN2, PTPN11, EIF3A, DOCK6, ZNF24, STRN3, EPB41L3, HAUS4, SMARCD3, CHERP, MAP7D2, GPATCH4, AHSA1, PDCD6IP, KNL1, HELZ, PSAT1, CSNK1E, PHF3, ADGRA3, PCNP, IRF2BP1, BRF1, DLG1, CEP76, TACC3, DNAJC9, TET1, PCBP2, PAICS, NCK2, KCTD3, CPEB3, CFL1, MEPCE, RBMS3, FBRSL1, CCHCR1, MECOM, REPS1, MYBL2, TET3, EIF3CL, RBM25, RIMBP3B, DDX5, HYDIN, DENND4C, AFTPH, FHIP2A, AASDHPPT, ARPIN, CEP43, AARS1, AHDC1, NME2, G3BP2, GIT1, SMC2, RRM1, CENPH, SIK2, LSG1, NUP160, FLG2, HDGFL3, ZKSCAN8, SH3GLB2, MTOR, TDRD3, MGA, WAC, INSRR, GOLGA5, HARS1, FBN1, RAVER1, NCKAP5L, CUEDC2, HSPA1A, FYCO1, EXOSC10, EIF4ENIF1, MATR3, ARHGEF7, MAP7D3, TTC12, HNRNPR, PPP6R3, PHLDB1, PRRC1, MCM10, RPS20, HECTD1, ABCB4, SUGP1, EHBP1, NID2, LAMTOR1, WDR91, EIF3D, EHD4, HTATSF1, RBM20, VARS1, CCNK, PPP3CB, MSH3, GTSE1, PSMB4, INF2, PINX1, SMARCE1, EDC4, NAB1, NUP205, CDC16, ARHGDIA, EPS8, ARHGEF11, DDX39B, NRBF2, DHX36, SMCR8, CEP97, FUBP3, POLR3F, CPSF6, DVL3, DLG5, CSTPP1, AGAP3, TTC28, CLMN, CDCA8, WDR44, PSMC5, DXO, BACH1, TLE3, TBX1, PRMT2IP, LSM14A, PLEKHG3, GSK3B, ARHGAP35, RFC1, YBX1, CTNNA1, GMPS, HSF2, PLEC, ARNT, VPS33B, TELO2, PRIM2, BCL9L, OCRL, CCDC22, LARP1B, ARAP1, PEX19, POLR2M, CTTN, GPATCH11, CAPN7, CHUK, HMGB1, EP300, RPS6KA2, DDX42, CAMSAP3, MYH14, OSBPL11, MAP1S, TPD52, PLS3, TAF9B, SERPINB4, TNPO1, SEC31A, EIF3E, TRIP6, GGA1, HNRNPU, VPS26C, HNRNPDL, POLR2A, LIN54, STAU2, SHMT1, SORBS1, MCM3AP, SAMD4B, RAB4B, LARP1, TMEM209, RRAGB, THUMPD3, THRAP3, PSMD1, LRTM3, HNRNPUL1, RTF1, TLN2, USP16, UBTF, SUCLA2, TNRC6C, NUMBL, GOLGA3, RAB11B, LRCH2, MTRR, NSD1, NXF1, TLK1, ERCC6L, SNAP23, LTV1, VCAN, TUT4, TCAF1, MOB3A, POLR1B, ZRANB2, TRIP4, LRCH3, EIF2A, TAGLN2, PRPSAP1, IMPDH2, ICA1, COPB2, PAPOLG, LZIC, ATIC, KDM5C, BLM, STX5, TRPM3, SNRPD1, FXR1, AKAP11, INPP1, APBB1, COPS7A, ANKRD17, GLE1, GSE1, MPRIP, IRS4, GRK2, NUFIP2, RESF1, EIF3G, YAP1, POLDIP3, MYLK, MKS1, ALKBH2, SNRPD3, TTC9C, ORC2, HOXD13, ARPC2, SAV1, DEFB104A, CCNB1, AHNAK2, SEC24B, ITPK1, NUP133, TRAP1, AHCY, ATP6V1A, NARS1, ZC3H7A, SNX9, CEP170B, CNOT4, TARDBP, BRIP1, ITCH, TBC1D22B, LAS1L, NUP88, MRNIP, ITPRID2, BSDC1, MAML1, TGS1, FNBP4, PSMG1, MAGED1, TLE1, PFAS, FER, FKBP4, MYH10, AKAP8, BCAS3, ITPR2, SYF2, LRIF1, SIPA1, RAB11FIP2, IPO7, KIAA0586, TASOR, DPF1, GATAD2B, MAT1A, TUBGCP2, RGS19, UBE2O, NAF1, DSN1, PIAS1, TCF12, RPL22, PAK2, RUFY1, HJURP, SPICE1, TMEM185A, FERMT2, BAIAP2L1, TLR9, TRPS1, CWC27, FBXO30, STAT4, RPAP2, ZNHIT6, GTF2A1, UBLCP1, L3MBTL2, TOPBP1, RNF121, PHF8, SKI, TSPY10, STEEP1, NUP93, STXBP3, DTL, KPNA2, PPHLN1, MYCBP2, CHD6, HEXIM1, DSG2, ALMS1, EIF4G1, TFIP11, TAF4, PSMB1, TPD52L1, EFTUD2, PPFIBP1, CCDC102A, NEK6, UBA1, CHD4, HNRNPA0, MED23, PSME3, SSH1, BLTP3B, CALM1, EML4, SNRPE, RUSC2, BUB1B, C1orf50, SBSN, CLINT1, CSPP1, SNRPB, MTUS1, LSM14B, RBM22, ARAF, ATG2A, NSFL1C, CDC37L1, SNX12, OTUD4, PLPPR4, NUDT12, UNC45A, SVIL, ASAP1, TOR4A, DHX38, ZNF746, STAMBP, DBN1, RNF10, AKAP13, RPLP0, RCC2, NAA50, MEX3A, KIAA0930, CEP55, GATA6, PPP1R15B, SMAP2, GNL3L, FOXK1, CGN, FAM135A, ZEB2, CDCA5, RPS6KA1, PABPC1, SNRPD2, DUT, TSC22D4, USP10, NELFE, DIAPH1, FAM168A, PTBP3, RBM12, NAA25, HMGCS1, CACUL1, NMT1, GPRIN1, HDAC5, SF3B2, NDRG1, LIPI, TES, CCT4, PPP3CA, ZFHX4, ZNF665, VCPIP1, RPS12, NUP35, RPA1, TBC1D15, GOPC, ETF1, WDR36, LASP1, AMPD2, DDX4, SPATS2, USP34, SCYL3, CDC40, USP53, YTHDC2, PAK3, DPYSL2, NASP, MPHOSPH9, GCC2, SAP30BP, DNA2, RPS3A, EIF3C, PRKACG, WDR62, SFSWAP, PSME3IP1, SNX4, SPG11, EPB41L4B, CNOT6, DLST, PDXDC1, CAPRIN1, CERT1, ZNF687, PTPN23, ORC3, NUP188, MSH6, ATP6V1B2, KTN1, LPP, TAF7, SARNP, MADD, RPLP1, PRR12, TNNI2, CCT2, CD82, DHX8, CEBPZ, FAM193A, MPP1, TALDO1, CDC123, EIF2S2, NUP54, RRBP1, PSMC3, CEP170, DDB1, CBLB, CEMIP2, SMG7, TNRC18, STAT2, DNAAF2, COBL, TLN1, PKN3, WDR59, ZNF629, HMMR, RANBP3, ZNF90, ZNF516, PAF1, STK38, WBP11, PPP1R10, JMJD1C, KIF4B, MIDEAS, DPYSL3, BAIAP2, MYO6, MTR, SUPT20H, DCTN1, GTPBP1, WAPL, RBBP6, DEPDC7, CNN3, H3C1, ARCN1, QRICH1, SART3, CYCS, ARHGEF26, MIS18BP1, OBI1, EIF3F, PHF23, ARHGEF28, PPIL2, PRPF40A, PEAK1, TCEAL4, WASL, KIF7, PSMD2, PCF11, STBD1, SLITRK5, RPS23, JMY, ENPEP, ASS1, ZFP36L2, MAP4, NAP1L1, GPS1, BAZ1B, ZNF148, EYA3, CIP2A, TMPO, TWF2, ESS2, MDC1, MAGOHB, TOB2, CFDP1, GMPPA, GPAT2, ZNF217, GLCCI1, BAG3, SMARCA5, ATP6V1H, ARHGAP39, KIF16B, PREP, RBM4, CNN2, YWHAB, IBTK, WDFY1, ARID1A, CCT6A, RDX, GTF3C5, FUBP1, PRUNE2, PPIP5K1, MTA2, EZR, DNAJC21, ATP4A, FANCG, RPGRIP1L, SUFU, RBM41, CRMP1, GATA1, ATXN2L, LYPLAL1, ABI2, SSRP1, LRATD2, DCD, CUL7, CCNT1, CCDC77, USP24, RUNDC1, RAPH1, HAUS3, CAPZB, WDCP, CCDC6, RNF40, ZMYM4, SNCB, PAPOLA, COPZ1, NCBP2, HBS1L, RPL37A, ZBTB10, SCYL1, COPRS, TPD52L2, SF3B1, CTTNBP2, HMCES, ASPSCR1, CDC37, RPS10, USP47, SSR4, SYNJ2, ARHGAP23, RILPL1, PES1, NFRKB, RUVBL1, MISP, C9orf78, PRRC2C, TBKBP1, SETDB1, ARL15, CNOT12, DFFA, CSK, CDV3, GPI, RBM6, OGA, PHF21A, RBMX, BPTF, RBM15, ISY1, TSHZ3, CCNA2, DDRGK1, RALBP1, IP6K1, ERCC5, HLCS, QSER1, SIPA1L3, CUX1, EIF5, EEF1D, PRPF8, XIAP, PDCD2L, GPHN, ABCE1, CNOT1, RAB11FIP1, GTF2F2, FIGNL1, RANGAP1, CCDC85C, PRUNE1, CDC20, DSCAM, NONO, TRANK1, ZC3HAV1, ZNF281, RABGAP1, KDM3B, DCP1B, NFIX, PRDM16, ZMYM3, RTN4, TANGO6, PIK3R4, PFDN2, PDE6C, BIRC6, SCAF4, SCFD2, RBM26, CHTOP, IRF2BP2, TFG, NOB1, YTHDF3, PSMC2, RIPK1, PHKA1, FAM117B, PRDX2, VN1R5, SF3B3, RBM39, HNRNPAB, PBX1, CWF19L2, NBR1, TRIP12, RRAGD, EFHD1, MRTFA, GCN1, RBBP7, KMT2A, STX1B, FNBP1L, ZHX1, HNRNPH3, SF3A1, SRCIN1, NEFH, CRYBG3, DENND6A, TP53BP1, CCDC124, CAMSAP1, CCT3, PHACTR2, RPL10, KIAA1191, OR11A1, KHDRBS1, CHORDC1, DBF4B, BRAF, DMAP1, KIAA1671, PUM1, VIPAS39, GPSM2, TXNDC9, ATP6V1B1, WNK3, RICTOR, TJP1, MVB12A, CNOT2, GIGYF2, DAB2, DDX6, ADNP, CARS1, PSMD12, PARP1, ANKS1A, HNRNPD, DCUN1D5, FTSJ1, PALD1, HNRNPL, BAG2, PXN, NIPBL, PIBF1, KATNB1, VAT1, MARCKSL1, ADD3, ZNF598, STAG2, PRH1, ASRGL1, MAGI1, NCBP3, MYH11, NUDT21, PGM3, HAUS6, PI4KB, NCOR1, RAB3GAP1, NCOR2, ERBIN, NCOA4, ATRX, PDS5A, SMARCD2, PHF20L1, EDRF1, ING4, EIF4B, LUZP1, FLNC, TARS1, SAP130, HIVEP2, MTMR1, SH3GL1, NACA, ORC4, RRAGC, GPBP1L1, HLTF, CCDC43, MAPRE1, ANKLE2, ITSN1, OSBPL10, GPALPP1, FHL1, IQCB1, PRRC2B, INTS4, SATB2, TXLNA, CRP, CHD3, MKRN2, AP4E1, AUNIP, DNAH7, DNM3, SART1, DNTTIP2, ZFYVE26, DDTL, IRAK1, HOOK1, PALS1, YEATS2, POGZ, MAGEC2, KPNA4, PATJ, WASHC2C, RAD18, AMPH, UBAP2L, GLI2, PAIP1, RPL10L, DHX9, SESTD1, RFC4, PPP1R12A, PPP1R2B, TUBGCP3, LDB1, SEMG1, VPS11, R3HDM1, NOTCH2, SEC24D, CDC73, SLU7, CASC3, HSPA9, PMS1, RC3H2, DNAJC12, SAFB2, PSMA4, SCNM1, RC3H1, FASN, STK10, DST, CEP85, DNMBP, FKBP15, CDK12, CAMSAP2, NAP1L4, KIF11, PPME1, XRN2, NSF, ARHGAP32, EIF4A2, DDX52, HEATR1, EDF1, HAUS8, EIF4G3, CRTC3, WDR24, TCERG1, MAVS, LRIG3, SCRIB, TOX4, LRP5, POLD1, TUBB1, TBCB, CCDC120, CDC5L, U2AF2, MMS19, CNOT11, ANKRD23, EPS15, CAMK2D, DYNC1LI2, NOP2, FGD1, KIZ, MLXIP, GSPT1, DNM1L, IPO8, SLAIN1, SNX1, CROCC, ING3, KIF24, BRCA2, PTBP1, ZC3H15, DNAJA1, PDE6B, POLR3A, PSPC1, AIMP1, COG4, CYLD, MAP1B, EIF3M, VPS18, MED12, PHLDB2, MTFR1L, EIF2S3, COG1, RPL9, CHMP2B, CWF19L1, DYNC1LI1, CLSPN, IFT46, MON2, NUP107, RAPGEF6, PUF60, CLTC, ANLN, TASOR2, TBC1D23, WDHD1, MAPRE3, KIF1B, SPART, OFD1, SNX7, DCP1A, EHMT1, RUFY3, MNAT1, FNDC3A, ZNF451, SRGAP2, SASS6, MARF1, FKBP3, NCOA3, CLOCK, CRTC2, RXRA, EPB41L5, KIF5B, CDK13, ZNF512B, PCNT, RPTOR, RPL39, ANAPC5, EIF3I, ZNF326, RPL24, GORAB, AMOT, GEMIN4, DOCK7, DBNL, EFHD2, TAB1, HSPE1, ARHGAP17, GABPA, LBR, PLA2G7, CNOT8, BORA, KIF4A, GART, KPRP, RELA, MAGED4, SCAMP1, SRFBP1, DRG2, XRN1, GOLGB1, TBC1D5, PRPF3, PRCC, MEX3C, PKN1, BUB1, ADD1, YTHDF2, C1orf198, PPID, INPPL1, CHD9, BCAP31, ALG13, PROSER2, VPS37C, MCRIP2, MAPT, TRIM24, JCAD, BRCC3, PICALM, SLC4A5, PDCD5, CAD, AZI2, CBL, DHX29, PML, KIF13B, SECISBP2, PHF10, ZG16B, ILF3, ROCK2, CCZ1, ACO1, ATG2B, SWAP70, UTP14A, C6orf132, DDHD2, CBLL1, CCDC174, IFT74, TMEM263, PRPF31, NUP62, PARG, GPRASP2, PPP1CB, PIKFYVE, ENTR1, ARFGEF2, PCM1, MAT2A, ATP5F1B, CEP192, MICAL3, SCYL2, CDC25C, TDP2, C2CD3, DDX1, MSTO1, ECPAS, KANK1, TP53BP2, LRRC59, RPS24, CEP85L, PTPN12, SLC25A31, GMNN, AHNAK, HPS3, CHD8, AP3D1, SMARCAL1, MED26, AGFG1, GOLPH3, HSPA4, RPL18, ALDH7A1, TK1, KIF20B, RALGAPB, USP7, RAN, BZW1, ARFGAP3, LARS1, TNS3, RPL34, IDH1, ACLY, DZIP3, DGCR6L, STARD4, NFKBIE, SALL2, FARSA, ETV3, CBX4, RPS6, FAM114A2, CHMP7, CHEK1, ZWINT, ARHGAP12, PDAP1, AGTPBP1, PSMD6, BYSL, SBNO1, RABGAP1L, EIF4A1, MORC2, AAMDC, DTNA, RELCH, SUGT1, RFX7, FUS, NUDC, DNAJC11, COPS8, SMG9, ICE2, SHKBP1, SNW1, MTDH, TNRC6B, CKAP5, TANK, VPS33A, AIP, DEF8, ARHGAP21, EIF2AK3, GMDS, SPEN, CHMP4B, APEX1, ABL2, CEP350, NFX1, AFG2A, SKA3, CSDE1, FBXO42, GPRIN3, KPNA1, SENP6, NSRP1, RAB3C, ZNF646, EMSY, LRBA, PSMA1, RPL15, DUSP9, DENND4A, PHGDH, TBC1D2B, CPSF4, SCML2, POP4, NCOA7, ARMC2, SNAP91, SNCA, TNIP1, PRRC2A, PYCR3, SH3D19, DYNC1I2, SUMO2, CCDC50, GOLGA2, ABCF1, ZNF318, GTF2E1, NHERF1, GEMIN5, MFAP1, COPA, WIPF3, ZC3H3, POLA1, PSMC1, RPL36, AFDN, SMC4, RNF113A, STAU1, PARP4, ZGRF1, USP54, RPAP3, CAMK2B, DMTN, ZNF106, ENSA, SYTL4, TADA2A, ARFGAP2, N4BP1, BUD13, PPP6R1, EIF3H, CNDP2, SPAST, SUMO3, PCBP1, TRIM28, ZSCAN20, STAT1, LARP4, PRPF4, AXIN1, CALD1, ALDH9A1, HYCC1, SNRPF, SMARCAD1, RINT1, FOXO1, ATXN1L, FLYWCH2, DHX57, MKI67, POLR2H, CACYBP, VIM, DCLRE1A, DES, MTSS2, STRBP, PARVB, RPL18A, ARID1B, ASF1B, BCOR, KDM1B, PPIE, VPS16, SPATA2, SACK1H, RAB11FIP5, TTC4, N4BP2, ERF, KLHL13, DMWD, CELF1, RASAL2, BLTP3A, RRM2, ZBTB33, RBM14, FHIP1B, SH3PXD2B, PLEKHG2, ASNS, PPM1G, NUP58, RAB21, DDX11, ABR, OIP5, SLK, KDM3A, HAT1, PAK4, ELP1, DARS1, CCNT2, IREB2, MAP3K7CL, KIF14, ANKRD28, POLD3, SATB1, TNIK, PRDX6, SKP1, EIF4E2, MINK1, ZNF609, DHX16, EHD1, GATA4, PCMT1, ATXN10, KIF21A, WDR81, RPL31, KMT2D, TRIM25, BCL9, PAXIP1, PCBP4, STAM, SNX6, MIA3, EEF2, PLIN3, TSLIG3A, BMP2K, BCAS2, ELP4, RNF25, RBM10, PRKDC, SH3PXD2A, IGBP1, CDC27, CC2D1A, CIAPIN1, CCT7, VPS39, EPRS1, RANBP2, VCP, AURKA, SIPA1L1, LIMD1, IMP3, TCOF1, DHX37, PKLR, FARSB, TAF9, ILK, PPP4R3B, ERCC2, SEC22B, ZC3H11A, PFN1, HIVEP1, MAPK8IP3, STK3, AP3S1, SPDL1, PPIP5K2, RBM17, STK11IP, MAPRE2, KIF17, ZNF507, SPAG5, DHX15, SMAP1, CFAP36, GMEB2, HNRNPH1, PPP1R13B, GPBP1, CCDC66, NELFA, POC5, EEF1G, TOM1L1, RPS16, CORO7, SNAP29, BRD4, MAP4K4, PAN3, CEP95, KPNA3, SUB1, MED1, AKAP1, NCAPH, RBM27, RIF1, NOPCHAP1, PARK7, MAST4, KHDC4, YWHAQ, WDR70, NEFM, MORC4, LRRC45, NFKB1, WRNIP1, SCFD1, CCDC186, MYO1E, USP42, STMN4, ABCB5, POM121, CPEB4, SMC1A, OTUD7B, SYAP1, MNX1, MB21D2, RBM33, DVL2, TBC1D10B, PA2G4, NCAPG, MARK2, SPAG7, CRCP, PRR14, RAI1, TROAP, C1orf35, AKAP10, NUMA1, SQSTM1, E2F6, DYNC1H1, DNAJB1, ACTMAP, GARRE1, CMTR1, MEF2D, CTTNBP2NL, TLE4, PPAT, DCAF13, GAPVD1, ZNF703, STARD9, MEX3D, CCDC88A, LYPLA2, RAF1, RPL32, INTS12, ELAVL1, RAD54B, PRKAR2B, RNF2, SPECC1L, STK33, WDFY3, HELLS, ZCCHC14, TOP3A, MCM7, KLC1, BCORL1, AHCYL2, GPATCH1, CTNND1, COMMD8, NPC1, CABCOCO1, CCAR2, UPF3B, NUP50, CTU1, TIPRL, CKB, EEF1B2, USO1, ZNF384, DDX17, EEF2K, SIMC1, FKBP8, ASNSD1, RPL4, UPF1, ZNF536, SRGAP1, ABCF2, EIF2B1, ABCF3, IRS2, OTUD3, KLK13, EHD3, ZMAT2, KRTAP13-3, TOP3B, DDHD1, ZDBF2, BORCS6, IPO9, CAP1, DDX20, ADSL, LRRC40, PCBP3, SPTBN2, AP3B1, BICRA, SETD2, ZNF638, ARID5B, PKN2, CD2BP2, FBRS, RNF214, DIRAS2, SEC14L1, BRD2, TSC1, ATG4C, EIF3J, IFT172, KEAP1, STRIP1, PARD3, KANSL3, SNX5, HSPA6, NAE1, SCAF8, CAPZA1, ZC3H18, SNX2, GAK, EPB41, WARS1, ZCCHC3, NKRF, TACC2, SLAIN2, TBCK, WNK2, TBC1D31, PSMD3, OR1A1, DDX19B, DCTN2, DENND2B, PYM1, ANKS6, TPR, TSTD2, PABPC4, R3HCC1L, SF3A3, TTK, PAK1, FOXO4, PALM2AKAP2, CDCA2, SMARCD1, NECAP2, TPX2, NDC80, PRDX4, SCAF11, NCOA1, ANK3, YTHDF1, UBE2T, SALL1, SGSM3, STX11, IFT140, ZNF195, ZFYVE16, HBD, PIH1D1, SACK1B, PDLIM3, SMARCA4, HSPH1, PPP1CC, PFKL, PDCL3, CNOT3, NEK4, NOP14, U2SURP, CUL4B, SMN1, ZZZ3, RHEB, KATNAL1, GTF3C1, PRKAG2, RPS2, PRIM1, SEC24A, NUP42, SHC1, FOXO3, PFKM, SLC1A5, FHOD1, DSC1, STMN1, MED27, AFF4, SERPINB12, NF1, TBCE, CPSF7, CHD7, KIDINS220, AIMP2, SUGP2, PLEKHA5, USP1, CTIF, RPRD2, ECT2, GTF2F1, TTC1, ACIN1, HNRNPA2B1, BCR, RPL29, MYZAP, CISD2, PUM2, GOLPH3L, HS1BP3, NUDT5, TCP1, TJP2, HNRNPC, CDC7, KIF22, PHAF1, IK, ZNF207, SAMD11, RIOK1, SMARCC1, HROB, SNRNP200, SERBP1, HMBOX1, MIOS, MBD3, NUP153, RAD51C, CSNK1A1, TMPRSS13, DIDO1, ARFGEF1, UBA6, KIAA1143, ENAH, AMOTL1, ELF2, KIF23, EXPH5, DGKZ, ELOA, UBAP2, PHAX, DNAJC7, EIF4A3, DIS3, ANGPTL6, ERICH1, SPAG9, PRPF18, DEPDC5, RPS14, G6PD, BICD2, TRIP11, MKRN1, SNAP47, FXR2, IRS1, KCNG1, GON4L, SMARCA1, TTF2, PATL1, CDKN2AIP, NF2, SEC23IP, GEN1, N4BP2L2, PKD1L1, DPH5, CSTF2T, FAM50A, SMARCC2, PRPSAP2, SYNJ1, PALLD, ATXN2, DOT1L, DPH7, USP22, ZC3HAV1L, GGA2, ERH, BRCA1, FOXK2, ALYREF, RPL8, TAGAP, TWF1, MTFR1, AKAP9, PMF1, FLNA, CCT8, MELK, CHAMP1, SMURF2, STOM, RASA1, ZGPAT, PDLIM1, WNK1, CFAP298, SYNCRIP, NOSIP, KNOP1, NOLC1, SP2, PDE4DIP, CPSF3, TSC2, NEK1, CEP72, LLGL1, SPCS2, KANK2, AAK1, RNF31, ABLIM1, USP5, CTU2, ASCC3, RFX5, BBS7, NCK1, TAF15, XAB2, MPP2, EPS15L1, CKAP2, MYL6B, ILKAP, STK24, GATAD2A, ZFR, UBE2M, SRP54, RPS8, TMF1, MAGI3, KARS1, SUPT16H, TAB2, TUT7, GNE, MIPEP, SNRPC, POLR3E, AFF1, KDM2A, RAVER2, CDK5RAP2, PRKAR2A, GLI3, YY1AP1, SMG1, TAB3, CDK1, VWA3B, CEP152, COPS3, MYSM1, KDM6A, RANBP1, NUDCD3, KIF2C, RADX, STIM1, NAV1, APC, KMT2C, LZTS2, SRPRA, SYMPK, GIT2, STIL, ZC3H13, TRMT1, ARFIP1, HEBP1, ANKHD1, SH3GLB1, NCKAP1, TSN, ERC1, FLOT2, H1-5, CREBBP, SLC4A1AP, MAGEB2, PLK1, ARHGEF18, GPATCH8, ANKRD27, PJA2, EPB41L2, CLASP2, INCENP, NUP98, RAB3GAP2, UIMC1, PRMT9, LRRFIP1, NUMB, SNX3, ZNF8, PLEKHG1, NEK9, COBLL1, ARFGAP1, ARFIP2, ADAR, XRCC6, PJA1, IST1, PITX2, SAFB, SPG21, EED, AP1AR, SND1, JPT1, ZNF729, ESYT1, SPTAN1, CLCC1, CECR2, CSTF2, BCLAF1, PSRC1, SRP68, TRPV5, CHMP5, GTF2I, TUBGCP6, EP400, SHROOM3, GRIPAP1, POLR3D, CEP135, WDR33, AHCYL1, GIGYF1, NCOA5, CD2AP, STMN2, ZHX2
Column: 41467_2022_29461_MOESM6_ESM.xlsx-Combined_proteins_identified-Unnamed_1
Caption: V-ATPase complex, including ATP6V1B, ATP6V1A, and ATP6V1H (Fig. 3l and Supplementary Fig. 5b, Dataset **4**)  Supplementary Data 4

Genes (97): POTEE, TUBA1C, CLIC1, HSPA8, CLPX, TUBB, ANXA2, H2BC18, PNPLA3, GALE, S100A7, HSPA5, EIF5A, TUBA1B, THBS1, CSN1S1, PC, AHSG, FLG, PGK1, EEF1A2, STATH, TUBB4B, PKM, ACTA2, RPS3, ENO1, RPL3, UBC, S100A8, PPIA, GAPDH, PHB1, NPM1, H2AJ, TPI1, HSP90AB1, COG3, TUBB3, TUBB6, LDHA, ETFA, ENO3, DSG1, FABP5, HSP90AA1, H1-3, CSN2, ACACA, YWHAZ, LTF, HNRNPK, AZGP1, HRNR, PCCA, KATNA1, CLEC3B, UBAP1, RPLP2, HNRNPM, RACK1, TKT, HSP90B1, HNRNPH2, ATP5F1A, CPS1, CASP14, HNRNPA1, HBA1, TPT1, CSTA, TXN, S100A9, RPL27A, H2AC7, HNRNPA3, RPL17, RPL19, TGM3, P4HB, ACTB, TUBB2A, XRCC5, DSP, MCCC1, CAT, SLC35F5, ACACB, LDHB, CCDC88B, GLO1, ALB, ALDH5A1, H4C1, SFPQ, ALDOA, HSPD1
Column: 41467_2022_29461_MOESM6_ESM.xlsx-Combined_proteins_identified-Unnamed_14
Caption: V-ATPase complex, including ATP6V1B, ATP6V1A, and ATP6V1H (Fig. 3l and Supplementary Fig. 5b, Dataset **4**)  Supplementary Data 4

Paper: PMC8976005
